Paper: PMC8965727
Gene lists read by software from the paper's tables and supplementary files (Rummagene). Names were converted to human gene symbols, whatever the organism studied; row order is not kept.

Column: mmc2.xlsx-Table_S1-Unnamed_2
Caption: Multimedia component 2
Genes (1389): A1BG, ABCE1, ABI3BP, ACAA2, ACACA, ACAD9, ACADM, ACADVL, ACAN, ACAT1, ACLY, ACO1, ACO2, ACP1, ACP5, ACSL1, ACSS1, ACSS2, ACTA1, ACTA2, ACTB, ACTC1, ACTL6A, ACTN1, ACTN2, ACTN4, ACTR2, ACTR3, ADA, ADD1, ADD3, ADIPOQ, ADK, ADRM1, ADSS2, AEBP1, AFM, AGA, AGK, AGL, AGPAT3, AGT, AHCY, AHNAK, AHSA1, AHSP, AIF1, AIFM1, AIMP1, AK1, AK2, AKR1A1, AKR1B1, ALAD, ALB, ALDH16A1, ALDH18A1, ALDH2, ALDH3A2, ALDH7A1, ALDH9A1, ALDOA, ALDOC, ALOX15, ALOX5, ALPL, ALYREF, AMDHD2, ANGPTL7, ANK1, ANP32A, ANPEP, ANXA1, ANXA11, ANXA2, ANXA4, ANXA5, ANXA6, ANXA7, AOC3, AP1B1, AP1G1, AP1M1, AP2A1, AP2A2, AP2B1, AP2M1, AP3M1, APBB1IP, APEH, APEX1, API5, APMAP, APOA1, APOB, APOE, APRT, AQP1, ARCN1, ARF4, ARF6, ARHGAP1, ARHGDIA, ARHGDIB, ARHGEF10, ARHGEF2, ARHGEF6, ARL8B, ARPC1B, ARPC2, ARPC4, ARPC5L, ARSB, ASAH1, ASL, ASPH, ASPN, ATAD3A, ATG3, ATIC, ATL3, ATP1A1, ATP1B3, ATP2A1, ATP2A2, ATP2B4, ATP5F1A, ATP5F1B, ATP5F1D, ATP5IF1, ATP5PB, ATP5PF, ATP5PO, ATP6V0D1, ATP6V1A, ATP6V1B2, ATP6V1C1, ATP6V1E1, ATP6V1G1, AZGP1, B2M, BAHCC1, BANF1, BASP1, BCAP31, BCAT2, BCKDHA, BDH1, BGN, BIN1, BIN2, BLMH, BLVRA, BLVRB, BPGM, BPI, BSG, BST1, BST2, BUB3, BZW1, C1QA, C1QB, C1QBP, C2, C3, C4BPA, C5, C8B, C8G, CA1, CA2, CA3, CAB39, CACYBP, CAD, CALD1, CALR, CALU, CAMK2D, CAMP, CAND1, CANX, CAP1, CAPG, CAPN1, CAPN2, CAPNS1, CAPRIN1, CAPZA1, CAPZA2, CAPZB, CASK, CASP7, CAST, CAT, CAV1, CAVIN1, CAVIN3, CC2D1B, CCAR2, CCL14, CCT2, CCT3, CCT4, CCT5, CCT6A, CCT7, CCT8, CD163, CD177, CD44, CD47, CD5L, CD63, CD68, CD81, CD9, CDC37, CDC42, CDH13, CDK5RAP3, CELF2, CFD, CFH, CFL1, CFL2, CFP, CHAD, CHCHD3, CHD4, CHMP4B, CHORDC1, CHP1, CIAO1, CILP, CILP2, CKAP4, CKAP5, CKB, CKM, CLEC3A, CLEC3B, CLIC1, CLIC4, CLINT1, CLTA, CLTB, CLTC, CLU, CMAS, CMPK1, CNBP, CNDP2, CNN2, CNN3, CNP, CNPY2, CNPY3, COA7, COL11A1, COL12A1, COL14A1, COL15A1, COL1A2, COL21A1, COL24A1, COL25A1, COL2A1, COL3A1, COL4A1, COL4A2, COL5A1, COL5A2, COL5A3, COL6A1, COL6A2, COL6A3, COL9A1, COMT, COPA, COPB1, COPB2, COPE, COPG1, COPS2, COPS4, COPS8, COQ10B, CORO1A, CORO1B, CORO1C, COTL1, COX4I1, COX5B, CPA3, CPNE1, CPNE3, CPOX, CPSF6, CRABP2, CRIP1, CRKL, CRP, CRTAP, CRYAB, CS, CSE1L, CSNK2A1, CSRP1, CSTB, CTNNA1, CTSA, CTSB, CTSC, CTSD, CTSG, CTSH, CTSL, CTSS, CTSZ, CUL3, CYB5A, CYB5R1, CYB5R3, CYBB, CYC1, CYRIB, CZIB, DARS1, DAZAP1, DBI, DBNL, DCAKD, DCN, DCTN1, DCTN2, DDAH2, DDB1, DDOST, DDX1, DDX17, DDX39A, DDX39B, DDX3X, DDX5, DDX6, DEK, DES, DHRS13, DHRS7, DHX15, DHX9, DIABLO, DLAT, DLD, DLST, DNAAF10, DNAH9, DNAJA1, DNAJA2, DNAJB1, DNAJB11, DNAJC8, DNAJC9, DNASE2, DNM1L, DNM2, DOCK2, DOK3, DOP1A, DPM1, DPP7, DPT, DPYSL2, DPYSL3, DSTN, DYNC1H1, DYNC1I2, DYNC1LI1, ECH1, ECHS1, ECI2, EEA1, EEF1D, EEF1G, EEF2, EFEMP1, EFHD2, EFTUD2, EHD1, EHD2, EHD3, EHD4, EIF1B, EIF2A, EIF2S1, EIF2S2, EIF2S3, EIF3A, EIF3B, EIF3C, EIF3D, EIF3E, EIF3F, EIF3G, EIF3H, EIF3I, EIF3L, EIF3M, EIF4A2, EIF4A3, EIF4E, EIF4G1, EIF5, EIF5A, EIF5B, ELANE, ELAVL1, ELMO1, ELOB, ELOC, EMILIN1, EML4, ENO1, ENO3, ENOPH1, ENPP1, ENTPD1, EPB41L2, EPB42, EPHX1, EPRS1, ERAP1, ERGIC1, ERH, ERLIN2, ERO1A, ERP29, ERP44, ESD, ESYT1, ETF1, ETFA, ETFB, ETFDH, ETHE1, EZR, F10, F13A1, F9, FABP3, FABP5, FADS1, FAM151A, FAM180B, FAM3C, FAP, FARSA, FARSB, FASN, FBL, FBN1, FCN1, FDPS, FECH, FEN1, FERMT3, FGG, FH, FHL1, FKBP10, FKBP11, FKBP3, FKBP4, FKBP5, FKBP7, FLII, FLNA, FLNB, FLNC, FLOT1, FMOD, FN1, FNBP1, FOLR2, FRG1, FSCN1, FTH1, FTL, FUBP1, FUS, FXN, G3BP1, GALE, GALNS, GANAB, GAPDH, GARS1, GBA1, GBE1, GBP6, GCLC, GCLM, GDI2, GET3, GGH, GGPS1, GLB1, GLG1, GLIPR2, GLO1, GLOD4, GLUD1, GLUL, GLYR1, GMFB, GMFG, GNA13, GNAI2, GNAS, GNB1, GNB2, GNPDA1, GNPDA2, GNS, GORASP2, GOSR1, GOT1, GOT2, GPD1, GPD2, GPLD1, GPX1, GRB2, GRN, GSPT1, GSS, GSTK1, GSTM4, GSTO1, GSTP1, GYG1, GYS1, H1-1, H1-2, H2AC14, H2AZ2, H2BC12, H2BC26, H4C7, HADH, HADHA, HADHB, HAGH, HAPLN1, HAPLN3, HARS1, HBB, HBM, HCFC1, HDAC2, HDGF, HDGFL3, HDLBP, HEBP1, HEXA, HEXB, HIBCH, HK1, HK3, HLA-DRB1, HMBS, HMGB1, HMGB2, HMGB3, HMGCL, HMGCS2, HMGN1, HMGN2, HMOX1, HNRNPA1, HNRNPA2B1, HNRNPA3, HNRNPAB, HNRNPD, HNRNPDL, HNRNPF, HNRNPH1, HNRNPH2, HNRNPH3, HNRNPK, HNRNPL, HNRNPM, HNRNPR, HNRNPU, HNRNPUL1, HNRNPUL2, HP, HPCAL1, HPRT1, HPX, HRG, HSD17B10, HSD17B12, HSD17B4, HSDL1, HSP90AA1, HSP90AB1, HSP90B1, HSPA2, HSPA4, HSPA5, HSPA9, HSPB1, HSPD1, HSPG2, HSPH1, HTRA1, HVCN1, HYOU1, IBSP, IDH1, IDH2, IDH3A, IGBP1, IGF1, IGF2, ILF2, ILF3, ILK, IMMT, IMPA1, IMPDH2, INF2, INPP5D, IPO5, IQGAP1, IQGAP2, ISG15, IST1, ITGA2B, ITGAM, ITGAV, ITGAX, ITGB1, ITGB2, ITGB3, ITIH3, IVD, JCHAIN, KARS1, KCTD12, KERA, KHDRBS1, KIF5B, KLKB1, KNG1, KPNA6, KPNB1, KRAS, KRT18, LACTB2, LAMB2, LAMC1, LAMP1, LAMP2, LAMTOR4, LANCL1, LAP3, LARP1, LARS1, LASP1, LCN2, LCP1, LDHA, LDHB, LEMD2, LETM1, LGALS1, LGALS3, LGALS3BP, LGALS9, LIG1, LIMS1, LMAN1, LMAN2, LMNA, LMNB1, LMNB2, LONP1, LOX, LPCAT3, LRG1, LRP1, LRPAP1, LRRC59, LRRFIP1, LTA4H, LTF, LUM, LYAR, LYN, LZIC, MACROH2A1, MAN2B1, MANF, MAP2K6, MAP4, MAPK1, MAPK14, MAPRE1, MAT2A, MAT2B, MATN2, MATN4, MATR3, MB, MCF2, MCM2, MCM3, MCM4, MCM5, MCM6, MDH1, ME2, METTL9, MFAP2, MFGE8, MGAM, MIOX, MLEC, MMP8, MMP9, MOB1A, MOGS, MPO, MRC2, MSN, MSRA, MTA2, MTHFD1, MTPN, MVP, MX1, MYBBP1A, MYBPC1, MYDGF, MYH1, MYH10, MYH14, MYH2, MYH8, MYH9, MYL1, MYL11, MYL12B, MYL2, MYL3, MYL6B, MYL9, MYO1B, MYO1C, MYO1D, MYO1F, MYOC, MYOF, MZB1, NAA15, NACA, NANS, NAP1L1, NAP1L4, NAPA, NARS1, NCBP1, NCF1, NCF2, NCF4, NCKAP1L, NDUFA13, NDUFA8, NDUFA9, NDUFB10, NDUFC2, NDUFS1, NDUFS2, NDUFS3, NDUFS6, NDUFS7, NDUFV1, NECAP2, NHERF1, NIBAN1, NID1, NID2, NIPSNAP2, NIPSNAP3B, NME1, NME4, NMRAL1, NNT, NONO, NOP58, NPC2, NPEPPS, NPLOC4, NQO1, NSF, NSFL1C, NSUN2, NT5C2, NT5C3A, NT5E, NUCB2, NUCLEOLIN, NUDC, NUDT21, NUDT3, NUDT4, NUDT9, NUMA1, NUP210, NUP85, NUP93, OARD1, OAS1, OAS2, OAT, OBSCN, OGDH, OGN, OLA1, OLFML1, OLFML3, OMD, OSTF1, OXCT1, P4HA1, P4HB, PA2G4, PABPC1, PABPC4, PABPN1, PACSIN2, PADI4, PAFAH1B1, PAFAH1B3, PAICS, PAK2, PAPSS2, PARK7, PARP1, PARVA, PARVG, PCBP1, PCBP2, PCK2, PCMT1, PCNA, PCOLCE, PCOLCE2, PCYOX1, PDCD4, PDCD6, PDCD6IP, PDHA1, PDIA3, PDIA4, PDIA5, PDIA6, PDLIM1, PDLIM5, PDXK, PEBP1, PEPD, PFDN2, PFKL, PFKM, PFKP, PFN2, PGAM1, PGAM2, PGAM5, PGD, PGK1, PGLS, PGLYRP1, PGM1, PGM2, PGP, PHB2, PHF5A, PHPT1, PICALM, PIGO, PIP4K2A, PITHD1, PITPNA, PITPNB, PKM, PLBD1, PLCB3, PLEC, PLIN3, PLIN4, PLOD2, PLS3, PLXNA3, PML, PNP, PON1, PPA1, PPBP, PPIB, PPIC, PPID, PPIL1, PPL, PPOX, PPP1CB, PPP1R12A, PPP1R7, PPP2CA, PPP2R1A, PPP2R1B, PPP3CA, PPT1, PRCP, PRDX1, PRDX2, PRDX3, PRDX4, PRDX6, PRELP, PREP, PRKAG1, PRKAR1A, PRKCB, PRKCSH, PRMT1, PRNP, PROC, PROS1, PRPF19, PRPF40A, PRPF6, PRPF8, PRR12, PRSS57, PRXL2A, PSAP, PSAT1, PSIP1, PSMA3, PSMA5, PSMA6, PSMA7, PSMB2, PSMB4, PSMB5, PSMB6, PSMB8, PSMB9, PSMC2, PSMC4, PSMD11, PSMD12, PSMD13, PSMD14, PSMD2, PSMD3, PSMD6, PSMD7, PSMD8, PSMD9, PSME1, PSME2, PSME3, PTBP1, PTGES3, PTGR1, PTPA, PTPN1, PTPN11, PTPN6, PTPRC, PTX3, PUDP, PUF60, PURA, PYGB, PYGL, PYGM, QARS1, QDPR, QSOX1, RAB10, RAB11B, RAB14, RAB18, RAB1A, RAB27A, RAB2A, RAB31, RAB3D, RAB5C, RAB6A, RAB7A, RAB8A, RAB8B, RAC1, RAC2, RACK1, RAD23A, RAD23B, RALB, RALGPS2, RALY, RAN, RANBP1, RANGAP1, RAP1A, RAP1B, RAP2C, RARS1, RBBP4, RBBP7, RBM39, RBM8A, RBMX, RBP4, RBP7, RCC1, RCC2, RCN1, RCN3, RDX, RETN, RHOA, RHOG, RIGI, RNASE4, RNF20, RNH1, RNPEP, RO60, ROCK1, RP2, RPA1, RPA2, RPA3, RPGR, RPIA, RPL10A, RPL10L, RPL11, RPL12, RPL13, RPL13A, RPL14, RPL15, RPL18, RPL19, RPL24, RPL26, RPL27A, RPL28, RPL30, RPL35, RPL35A, RPL36A, RPL39, RPL4, RPL5, RPL6, RPL7A, RPL8, RPL9, RPLP2, RPN1, RPN2, RPRD1B, RPS11, RPS12, RPS14, RPS15, RPS15A, RPS16, RPS18, RPS19, RPS2, RPS20, RPS21, RPS23, RPS24, RPS25, RPS26, RPS3, RPS3A, RPS4X, RPS5, RPS7, RPS8, RPS9, RPSA, RRBP1, RRM2, RSU1, RTCB, RTN3, RUVBL1, RUVBL2, S100A11, S100A12, S100A4, S100A6, S100A8, S100P, SAA1, SAE1, SAMM50, SAR1B, SARS1, SASH3, SCP2, SCRN2, SDCBP, SDHA, SDHB, SEC11A, SEC13, SEC22B, SEC23A, SEC31A, SEC61B, SELENBP1, SEPTIN11, SEPTIN2, SEPTIN6, SEPTIN7, SEPTIN8, SEPTIN9, SERBP1, SERPINA1, SERPINA3, SERPINA4, SERPINB1, SERPINB10, SERPINB6, SERPIND1, SERPING1, SERPINH1, SF3A1, SF3A2, SF3A3, SF3B1, SF3B3, SF3B6, SFN, SFPQ, SGTA, SH3BGRL, SH3BGRL3, SH3BP1, SH3GL1, SHMT1, SHMT2, SKIC8, SKP1, SLC25A13, SLC25A3, SLC25A4, SLC3A2, SLC4A1, SLK, SLPI, SMARCC2, SMC1A, SMC2, SMC3, SMC4, SNAP23, SND1, SNRNP40, SNRNP70, SNRPB, SNRPB2, SNRPC, SNRPD2, SNRPD3, SNX1, SNX12, SNX2, SNX5, SOD1, SOD2, SOD3, SORD, SOST, SPAG7, SPARC, SPCS2, SPCS3, SPECC1, SPP1, SPTAN1, SPTB, SPTBN1, SQOR, SRA1, SRI, SRP54, SRP68, SRP9, SRPX2, SRRT, SRSF1, SRSF2, SRSF3, SRSF6, SRSF7, SSB, SSR4, SSRP1, ST13, STAT1, STAT3, STIP1, STMN1, STOM, STRAP, STT3A, STT3B, STUB1, STX7, SUCLA2, SUCLG1, SUCLG2, SUMO1, SUMO2, SUN2, SUPT16H, SURF4, SWAP70, SYNCRIP, SYNJ2BP, SYPL1, TAGLN, TAGLN2, TAGLN3, TAP2, TARDBP, TBCA, TCEA1, TCERG1, TCIRG1, TCP1, TFRC, TGFBI, TGM2, THBS2, THBS3, THBS4, THOC2, THOP1, THY1, TIAL1, TIMM8A, TIMP1, TKT, TLN1, TM9SF2, TM9SF3, TM9SF4, TMED10, TMED2, TMED5, TMED7, TMED9, TMEM109, TMEM214, TMEM43, TMOD3, TMX1, TNC, TNN, TNNC2, TNNI1, TNXB, TOLLIP, TOMM70, TOP1, TOP2B, TOR1AIP1, TPD52, TPI1, TPM1, TPM2, TPM3, TPM4, TPMT, TPP1, TPP2, TPPP3, TPR, TPT1, TRAP1, TRIM25, TRIM28, TSLIG3B, TSN, TTC38, TTLL12, TTN, TTR, TUBB2A, TUBB4B, TUFM, TWF2, TXN2, TXNDC5, TXNL1, TXNRD1, TYSND1, U2AF2, UAP1, UBA1, UBA2, UBA52, UBE2I, UBE2L3, UBE2M, UBE2N, UBE2V1, UBQLN1, UCHL1, UCHL5, UFD1, UGDH, UGGT1, UGP2, UMPS, UQCR10, UQCRC1, UQCRC2, UQCRH, UROD, UROS, USO1, USP14, USP5, USP53, USP7, VAMP3, VAPA, VAPB, VARS1, VASP, VAT1, VBP1, VCAM1, VCAN, VCL, VCP, VDAC1, VDAC2, VDAC3, VIT, VPS26A, VPS29, VPS35, WARS1, WBP2, WDR1, WDR5, WDR77, WNT10B, XKR6, XPNPEP1, XPO1, XPO7, YARS1, YWHAB, YWHAG, YWHAH, YWHAZ, ZDHHC5, ZNF420

Column: mmc2.xlsx-Table_S1-Unnamed_14
Caption: Multimedia component 2
Genes (192): ABI3BP, ACAN, ACO2, ACTB, ACTC1, ACTN1, ACTN4, ADIPOQ, AHNAK, ALB, ALOX15, ALPL, ANXA1, ANXA11, ANXA2, ANXA4, ANXA5, ANXA6, ANXA7, AOC3, APOA1, AQP1, ARPC2, ARPC4, ASAH1, ASPN, ATP1A1, ATP5F1A, ATP5F1B, BGN, BPI, BSG, C1QC, C1QTNF3, C3, C4BPA, CAMP, CAVIN1, CAVIN3, CDH13, CFH, CHAD, CILP, CILP2, CKAP4, CLEC3A, CLEC3B, CLU, COL11A1, COL12A1, COL14A1, COL1A2, COL2A1, COL3A1, COL4A1, COL4A2, COL5A1, COL5A2, COL6A1, COL6A2, COL6A3, CPNE3, CTSG, DCN, DDOST, DPT, DPYSL2, DPYSL3, ELANE, ENO1, EZR, F10, F9, FBN1, FBN2, FGG, FHL1, FKBP10, FLNA, FMOD, FN1, FNDC1, FOLR2, FTH1, GANAB, GAPDH, GLUD1, GNAI2, GNB2, H4C7, HAPLN1, HBB, HNRNPA2B1, HP, HPX, HSP90B1, HSPA5, HSPB1, HSPG2, IFT88, IGFBP5, ITGAV, ITGB1, ITGB2, ITGB5, KCTD12, KERA, KIFC3, LAMC1, LAMP1, LCP1, LDHA, LGALS1, LMNA, LOX, LRP1, LTF, LUM, MFAP5, MFGE8, MPO, MPZ, MYH2, MYH9, MYL11, MYO1C, MYOF, NID1, NID2, OGN, OLFML1, OLFML3, OMD, P4HB, PCOLCE, PCYOX1, PDIA3, PDIA6, PFKP, PGAM1, PGK1, PKM, PLEC, PLS3, PPIB, PRDX1, PRDX2, PRDX3, PRELP, PROS1, PSAP, RAB11B, RAB5C, RNASE4, RPN1, S100A12, S100A4, S100A6, S100A8, SDHA, SEPTIN7, SERPINH1, SFRP4, SLC25A4, SOD3, SOST, SPARC, SPP2, SRI, SRPX2, STOM, STT3A, TGFBI, THBS4, THY1, TINAGL1, TMED7, TMEM43, TNC, TNXB, TPI1, TPM3, TUBB4B, TXNDC5, UQCRC1, VCAN, VDAC1, VDAC2, VDAC3, VIT, YWHAB, YWHAZ

Column: mmc2.xlsx-Table_S1-Unnamed_26
Caption: Multimedia component 2
Genes (212): A1BG, ABI3BP, ACAN, ACTB, ACTC1, ACTN1, ACTN4, ADIPOQ, AHNAK, ALB, ALOX15, ALPL, ANXA1, ANXA11, ANXA2, ANXA4, ANXA5, ANXA6, ANXA7, AOC3, APOA1, APOE, AQP1, ARPC2, ARPC4, ASAH1, ASPN, ATP1A1, ATP5F1A, ATP5F1B, BANF1, BGN, BPI, BSG, BST1, C1QTNF3, C1QTNF5, C3, C4BPA, CAMP, CAVIN1, CAVIN3, CD47, CD9, CDC42, CDH13, CFH, CFL1, CHAD, CILP, CILP2, CKAP4, CLEC3A, CLEC3B, CLU, COL11A1, COL12A1, COL14A1, COL1A2, COL2A1, COL3A1, COL4A1, COL4A2, COL5A1, COL5A2, COL6A1, COL6A2, COL6A3, CPNE3, CTHRC1, CTSD, CTSG, DCN, DDOST, DPT, DPYSL2, DPYSL3, EDIL3, ELANE, ENO1, EPHX1, ERLIN2, EZR, F10, F9, FBN1, FBN2, FGG, FGL2, FHL1, FLNA, FMOD, FN1, FNDC1, FTH1, GANAB, GAPDH, GLUD1, GNAI2, GNAS, GNB2, H4C7, HAPLN1, HBB, HNRNPA2B1, HP, HSP90B1, HSPA5, HSPB1, HSPG2, IGFBP5, ITGAM, ITGAV, ITGB1, ITGB2, ITGB5, KCTD12, KERA, LAMB2, LAMC1, LAMP1, LDHA, LGALS1, LMAN2, LMNA, LOX, LRP1, LTF, LUM, M6PR, MATN4, MFAP5, MFGE8, MMP3, MPO, MPZ, MTHFD1, MYH9, MYO1C, MYOC, MYOF, NID1, NID2, OGN, OLFML1, OLFML3, OMD, P4HB, PCOLCE, PCYOX1, PDIA3, PDIA4, PDIA6, PFKP, PGAM1, PGK1, PKM, PLEC, PLS3, PPIB, PRDX1, PRDX2, PRDX3, PRELP, PSAP, RAB5C, RAC2, RAN, RNASE4, RPN1, RPS3, S100A12, S100A4, S100A6, S100A8, SDHA, SEPTIN7, SERPINB1, SERPINH1, SLC25A4, SOD1, SOD3, SOST, SPARC, SPCS3, SPP2, SPTB, SRI, SRPX2, STOM, STT3A, TGFBI, THBS4, THY1, TINAGL1, TMED10, TMED7, TMEM43, TMX1, TNC, TNXB, TPI1, TPM3, TUBB4B, TXNDC5, UQCRC1, VCAN, VDAC1, VDAC2, VIT, YWHAB, YWHAZ
